Paper: PMC11892264
Source: Rummagene, which extracts columns of genes from supplementary tables. Genes are given as human symbols even where the study used another organism, and not in the table's order.

Column: 12865_2025_699_MOESM1_ESM.docx-1-Gene_Symbol
Genes (59): ACVR1C, AIM2, ANOS1, CAMP, CD14, CD28, CD36, CD3G, CD8A, CD8B, CEBPB, CEBPD, CLEC4D, CLEC6A, CSF3R, CXCL16, CXCL8, CXCR1, EREG, FCER1G, FCGR1A, FCGR3B, FPR1, FPR2, GAS6, HCK, HGF, HP, ICOS, IL1B, IL1R2, IL2RA, IL7R, INHBB, ITGAM, LCN2, LY96, MERTK, MMP9, MST1R, MX2, NAIP, NFIL3, NLRC4, NLRP12, NLRP6, ORM1, PPARG, PROK2, RORA, RSAD2, S100A12, S100A8, S100A9, SOCS3, SPI1, TGFA, TLR9, TRAT1
